Paper: PMC8349026
Gene lists read by software from the paper's tables and supplementary files (Rummagene). Names were converted to human gene symbols, whatever the organism studied; row order is not kept.

Column: 12935_2021_2096_MOESM22_ESM.xls-Results-Unnamed_2; 12935_2021_2096_MOESM21_ESM.xls-Results-Unnamed_2; 12935_2021_Article_2096.nxml--Name
Caption: the results were basically consistent with our bioinformatics analysis (Additional Files 19, 20, 21, **22**)  Addtional file 22. The raw data 2 of QRT-PCR results by setting GAPDH as an internal control
Genes (5): CRYAB G6PD GAPDH SQLE TFRC
